Paper: PMC12719843
Gene lists read by software from the paper's tables and supplementary files (Rummagene). Names were converted to human gene symbols, whatever the organism studied; row order is not kept.

Column: EHF2-12-4463-s011.xlsx-Sheet_1-motif_name
Genes (553): ALX3, ARGFX, ARNT2, ASCL1, ATF2, ATF3, ATF4, ATF6, ATF7, ATOH7, BACH1, BACH2, BARHL1, BARHL2, BARX1, BARX2, BATF, BATF3, BCL6, BCL6B, BHLHE22, BHLHE23, BHLHE40, BHLHE41, BSX, CDX1, CDX2, CDX4, CEBPA, CEBPB, CEBPD, CEBPE, CEBPG, CENPB, CLOCK, CREB1, CREB3, CREB3L1, CREB3L4, CREM, CTCF, CTCFL, CUX1, CUX2, DBP, DLX5, DLX6, DMRT3, DMRTA2, DMRTC2, DPRX, DRGX, DUX4, DUXA, E2F1, E2F2, E2F3, E2F4, E2F6, E2F7, E2F8, EBF1, EBF3, EGR1, EGR2, EGR3, EGR4, EHF, ELF1, ELF2, ELF3, ELF4, ELF5, ELK1, ELK3, ELK4, EMX1, EMX2, EN1, EN2, EOMES, ERF, ERG, ESR1, ESR2, ESRRA, ESRRB, ESX1, ETS1, ETS2, ETV1, ETV2, ETV3, ETV4, ETV5, ETV6, EVX1, EVX2, FERD3L, FEV, FIGLA, FLI1, FOS, FOSL1, FOSL2, FOXA1, FOXA2, FOXA3, FOXB1, FOXC1, FOXC2, FOXD1, FOXD2, FOXE1, FOXF2, FOXG1, FOXH1, FOXI1, FOXK1, FOXK2, FOXL1, FOXN3, FOXO3, FOXO4, FOXO6, FOXP1, FOXP2, FOXP3, GABPA, GATA1, GATA2, GATA3, GATA4, GATA5, GATA6, GBX1, GBX2, GCM1, GCM2, GFI1, GLI2, GLI3, GLIS1, GLIS2, GLIS3, GMEB2, GRHL1, GRHL2, GSC, GSC2, GSX1, GSX2, HAND2, HES1, HES2, HES5, HES6, HES7, HESX1, HEY1, HEY2, HIC2, HIF1A, HINFP, HLF, HMBOX1, HNF1A, HNF1B, HNF4A, HNF4G, HOXA1, HOXA10, HOXA13, HOXA2, HOXA4, HOXA5, HOXA6, HOXA7, HOXA9, HOXB13, HOXB2, HOXB3, HOXB4, HOXB5, HOXB6, HOXB7, HOXB8, HOXB9, HOXC10, HOXC11, HOXC12, HOXC13, HOXC4, HOXC8, HOXC9, HOXD10, HOXD11, HOXD12, HOXD13, HOXD3, HOXD4, HOXD8, HOXD9, HSF1, HSF2, HSF4, IKZF1, INSM1, IRF1, IRF2, IRF3, IRF4, IRF5, IRF6, IRF7, IRF8, IRF9, ISL2, ISX, JDP2, JUN, JUNB, JUND, KLF10, KLF11, KLF13, KLF14, KLF15, KLF16, KLF17, KLF2, KLF3, KLF4, KLF5, KLF6, KLF9, LBX1, LBX2, LEF1, LHX1, LHX2, LHX5, LHX6, LHX9, LMX1A, LMX1B, MAF, MAFA, MAFF, MAFG, MAFK, MAX, MAZ, MEF2A, MEF2B, MEF2C, MEF2D, MEIS1, MEIS2, MEIS3, MEOX1, MEOX2, MGA, MITF, MIXL1, MLX, MLXIPL, MNT, MNX1, MSANTD3, MSC, MSGN1, MSX1, MSX2, MTF1, MXI1, MYB, MYBL1, MYBL2, MYC, MYCN, MYF5, MYF6, MYOD1, MYOG, MZF1, NEUROD1, NEUROD2, NEUROG1, NEUROG2, NFATC2, NFATC3, NFATC4, NFE2, NFE2L1, NFIA, NFIB, NFIC, NFIL3, NFIX, NFKB1, NFKB2, NFYA, NFYB, NFYC, NHLH1, NHLH2, NKX2-2, NKX2-3, NKX2-5, NKX2-8, NKX6-1, NKX6-2, NKX6-3, NOTO, NR1D1, NR1D2, NR1H4, NR1I2, NR1I3, NR2C1, NR2C2, NR2F1, NR2F2, NR3C1, NR3C2, NR4A1, NR4A2, NR5A1, NR6A1, NRF1, NRL, OLIG1, OLIG2, OLIG3, ONECUT1, ONECUT2, ONECUT3, OSR1, OSR2, OTX1, OTX2, OVOL1, OVOL2, PAX1, PAX3, PAX4, PAX5, PAX6, PAX7, PAX9, PBX1, PBX2, PBX3, PDX1, PHOX2A, PHOX2B, PITX1, PITX2, PITX3, PKNOX1, PKNOX2, PLAG1, PLAGL2, POU1F1, POU2F1, POU2F2, POU2F3, POU3F1, POU3F2, POU3F3, POU3F4, POU4F1, POU4F2, POU4F3, POU5F1, POU5F1B, POU6F1, POU6F2, PPARD, PPARG, PRDM1, PRDM4, PROP1, PROX1, PRRX1, PRRX2, RARA, RAX, RAX2, RBPJ, REL, RELA, RELB, REST, RFX1, RFX2, RFX3, RFX4, RFX5, RFX7, RHOXF1, RORA, RORB, RORC, RREB1, RUNX2, RUNX3, RXRB, RXRG, SCRT1, SCRT2, SHOX, SIX1, SIX2, SMAD3, SMAD5, SNAI1, SNAI2, SNAI3, SOHLH2, SOX10, SOX12, SOX13, SOX14, SOX15, SOX18, SOX2, SOX21, SOX4, SOX8, SOX9, SP1, SP2, SP3, SP4, SP8, SP9, SPDEF, SPI1, SPIB, SPIC, SREBF1, SREBF2, SRF, SRY, STAT1, STAT3, TBR1, TBX1, TBX15, TBX18, TBX19, TBX2, TBX20, TBX21, TBX3, TBX4, TBX5, TBX6, TBXT, TCF3, TCF4, TCF7, TCF7L1, TCF7L2, TCFL5, TEAD1, TEAD2, TEAD3, TEAD4, TEF, TFAP2A, TFAP2B, TFAP2C, TFAP2E, TFAP4, TFCP2, TFDP1, TFE3, TFEB, TFEC, TGIF1, TGIF2, TGIF2LX, TGIF2LY, THAP1, THAP11, THRB, TLX2, TP53, TP63, TP73, TWIST1, UNCX, USF1, USF2, VAX1, VAX2, VDR, VENTX, VEZF1, VSX1, VSX2, XBP1, YY1, YY2, ZBED1, ZBTB12, ZBTB14, ZBTB18, ZBTB26, ZBTB32, ZBTB33, ZBTB6, ZBTB7A, ZBTB7B, ZBTB7C, ZEB1, ZFP42, ZFP57, ZIC1, ZIC3, ZIC4, ZIC5, ZKSCAN1, ZKSCAN5, ZNF135, ZNF136, ZNF140, ZNF143, ZNF148, ZNF16, ZNF24, ZNF263, ZNF274, ZNF282, ZNF317, ZNF341, ZNF354C, ZNF382, ZNF384, ZNF410, ZNF449, ZNF460, ZNF528, ZNF652, ZNF682, ZNF684, ZNF740, ZNF75D, ZSCAN29, ZSCAN4
